Paper: PMC9758105
Gene lists read by software from the paper's tables and supplementary files (Rummagene). Names were converted to human gene symbols, whatever the organism studied; row order is not kept.

Column: 12035_2022_3060_MOESM1_ESM.docx-2-Patients_N_88; 12035_2022_Article_3060.nxml--Patients
Caption: We enrolled **1**  Supplementary file1 (DOCX 21 KB)
Genes (6): CCL2 CXCL10 CXCL12 CXCL13 CXCL8 TNFSF13B
